Paper: PMC3637236
Source: Rummagene, which extracts columns of genes from supplementary tables. Genes are given as human symbols even where the study used another organism, and not in the table's order.

Column: 1559-0275-10-4.nxml--Gene_symbol
Caption: change <1.8, and all immunoglobulins (Ig) were excluded. The relative expression of the remaining 3**2**  Proteins detected with iTRAQ that are differentially expressed comparing benign and malignant serous ovarian cyst samplesLess expressed in malignant samplesASTLALBC7AMY1ASPARCL1PLTPABI3BPCTSDCHAF1ACOL6A3CRISP3KIAA0196MSLNOVGP1More expressed in malignant samplesAPOA1APOBHSPA5 /GRP78APOA4IDHCALDOATPI1GAPDHC4BPACLTCAPOC1S100A8SYT13YWHAZAPCSSAA4PRDX2S100A9
Genes (30): ABI3BP ALB ALDOA AMY1A APCS APOA1 APOA4 APOB APOC1 ASTL C4BPA C7 CHAF1A CLTC COL6A3 CRISP3 CTSD GAPDH MSLN OVGP1 PLTP PRDX2 S100A8 S100A9 SAA4 SPARCL1 SYT13 TPI1 WASHC5 YWHAZ

Column: 1559-0275-10-4.pdf-2-Symbol
Genes (29): ABI3BP ALB ALDOA AMY1A APCS APOA1 APOA4 APOB APOC1 ASTL C4BPA C7 CHAF1A CLTC COL6A3 CRISP3 CTSD GAPDH HSPA5 MSLN OVGP1 PLTP S100A8 S100A9 SAA4 SYT13 TPI1 WASHC5 YWHAZ
